Paper: PMC11524680
Gene lists read by software from the paper's tables and supplementary files (Rummagene). Names were converted to human gene symbols, whatever the organism studied; row order is not kept.

Column: v1.xml-Table_1-Unnamed_0
Genes (5): SIRT1, SIRT5, SIRT3, SIRT2, SIRT6
